Paper: PMC10275703
Source: Rummagene, which extracts columns of genes from supplementary tables. Genes are given as human symbols even where the study used another organism, and not in the table's order.

Column: mmc2.xlsx-ST1-DEGs-Unnamed_2
Caption: Multimedia component 2
Genes (640): AARS2, AASDH, ABCB1, ACAD11, ACTR2, ADAM22, ADAMTS1, ADCY9, ADPRM, AJM1, AKAP5, AKR1C3, ALG13, ALKBH8, ANAPC16, ANGPT1, ANKRD36C, ANKRD49, ANTKMT, ANXA2R, AP3D1, ARB2A, ARGLU1, ARHGAP5, ARL3, ARL4C, ARMC5, ARMCX6, ARPC5L, ATG12, ATG14, ATP5IF1, ATP5ME, ATP5MG, ATP5MJ, ATP5MK, ATP5PO, ATRX, ATXN7L3B, BAG4, BBS9, BBX, BDH2, BEX5, BIVM, BMI1, BOD1, BOD1L1, BOLA2, BOLA2B, BRWD1, BRWD3, BTAF1, BTBD8, BTF3, BTRC, BUB3, C12orf57, C15orf61, C19orf25, C5orf24, CAAP1, CABP5, CACYBP, CAMLG, CAMSAP2, CCDC142, CCDC186, CCDC59, CCDC69, CD160, CD244, CD247, CD3D, CD69, CD99, CDAN1, CDC14B, CEP250, CEP290, CEP295, CEP70, CFAP68, CGRRF1, CHD1L, CHMP7, CIAO3, CLEC2B, CLIC3, CLIP1, CLK4, CMC4, CMPK1, CNNM3, COMMD3, COMMD6, CORO6, COX6C, COX7A2L, COXFA4, CRACR2A, CRBN, CREBZF, CRY2, CRYZL1, CSPP1, CUTC, CWC15, CYCS, CYREN, DAAM1, DAG1, DAP3, DCUN1D4, DDIT4, DDT, DDX39B, DDX50, DENND6A, DGKE, DHRS3, DIS3L, DLST, DMWD, DNAJB14, DNAJC19, DNAJC30, DNASE1, DNTT, DOHH, DORIP1, DPH5, DRC2, DUS1L, DYNC2H1, DYNC2I1, EDF1, EDRF1, EEA1, EEF1B2, EEF1G, EID2B, EIF2A, EIF2S1, EIF2S3, EIF3D, EIF3E, EIF3F, EIF3G, EIF3K, EIF3L, EIF4B, EIF5A2, ELOB, EMD, EMG1, ENO2, EP400, EPM2AIP1, ESCO1, ETAA1, ETFRF1, EVI2A, EXOSC8, EZH1, FAM107B, FAM133B, FAM13B, FAM168B, FAM184A, FAM204A, FAM20B, FAM3A, FASTKD1, FAU, FBL, FBXL19, FCER1A, FGFBP2, FKBP3, FRG1, G2E3, GALNT11, GAN, GATD1, GCFC2, GCNT4, GDF11, GFER, GKAP1, GLIPR1, GLS, GNB5, GNL3, GNPAT, GPAM, GPN1, GPR68, GPRASP2, GPX4, GTF2A1L, GTF3A, GYPC, GZMA, GZMB, HABP4, HINT1, HMGB1, HNRNPC, HOOK1, HSBP1L1, HYPK, IGIP, IL16, IL23A, IL27RA, IL33R, IL6ST, IMMP1L, IMMP2L, IMPA2, ITGB3BP, JAGN1, JOSD1, KBTBD6, KIF21A, KIF27, KLHDC2, KLHL22, KLRB1, KLRC1, KLRC3, KLRD1, KLRF1, KLRK1, KRABD5, KRI1, KTN1, LDLRAP1, LMBR1L, LMTK3, LNX2, LPCAT1, LRRC26, LRRC8D, LTV1, LUC7L3, LUZP1, LYAR, MAF, MAGOHB, MAPK8IP3, MATK, MDP1, METTL23, MGAT3, MINDY3, MIS12, MLEC, MMGT1, MOAP1, MOSMO, MRPL33, MRPL45, MRPS15, MRPS21, MRPS23, MRPS31, MS4A2, MSANTD3, MSRB3, MTCP1, MTHFS, MTRF1L, MYBL1, MYL12B, MYL6, MYOM1, MZT2A, NAALADL1, NACA, NAE1, NAT9, NBEAL1, NCOR2, NDUFA6, NDUFB1, NDUFB2, NDUFS1, NDUFS5, NECAP2, NFU1, NICOL1, NIFK, NIPA1, NOG, NOP53, NPAT, NPHP3, NPM1, NPRL2, NR3C2, NRCAM, NRDE2, NSA2, NUCB2, NUDT16L1, NUP43, OST4, P4HA1, PAK1IP1, PALS1, PARK7, PCF11, PCMTD1, PDCD7, PDGFD, PDS5B, PDZD4, PFDN5, PGM2L1, PHF5A, PHIP, PIAS2, PJA2, PLAAT1, PLAG1, PLCG1, PLCL1, PLEKHA1, PLPP6, PNISR, PNMA1, POFUT2, POLE4, POLG2, POLR1E, POLR2K, POLR3GL, PON2, POP5, PPBP, PPIH, PPM1H, PPP1CB, PPP1R13B, PPP1R2, PPP1R3F, PRKRIP1, PRPF38B, PRR29, PRSS23, PSMA7, PSMB4, PSMD9, PTGDR, PTOV1, PTPA, PTPN4, PTTG2, PURA, QTRT2, RACK1, RADX, RALA, RASGRP2, RASSF1, RASSF6, RBIS, RBM11, RBM17, RBM25, RBM27, RBM39, RBMX, RBSN, RCN2, REV1, REX1BD, RGCC, RLN2, RNF130, RNMT, RP9, RPA2, RPL10A, RPL11, RPL12, RPL13, RPL13A, RPL15, RPL17, RPL19, RPL21, RPL22, RPL22L1, RPL23A, RPL24, RPL27, RPL27A, RPL3, RPL30, RPL32, RPL35, RPL35A, RPL36A, RPL37, RPL38, RPL39, RPL4, RPL41, RPL5, RPL6, RPL8, RPL9, RPLP1, RPS10, RPS11, RPS12, RPS13, RPS14, RPS16, RPS17, RPS18, RPS2, RPS20, RPS25, RPS27, RPS3, RPS3A, RPS6, RPS8, RPS9, RPSA, RPSA2, RS1, RSL24D1, RWDD1, S1PR2, SAFB2, SARM1, SDHAF1, SEC62, SECISBP2L, SELENOH, SEMA4F, SERF2, SET, SH2D1A, SH2D1B, SHISA8, SLC16A13, SLC26A2, SLC35A1, SLC36A4, SLC5A3, SLC6A19, SLFN12L, SMAD7, SMC3, SMIM11, SMIM26, SNRNP200, SNRNP48, SNRPA1, SNRPD2, SNU13, SOCS5, SOD1, SPAG7, SPAG8, SPANXN3, SPOCK2, SPRED1, SPRYD7, SRP14, SRSF9, SSBP1, SSR4, SSX2IP, STAG2, STAT4, STX8, SURF6, SUSD6, SVIP, SYNE2, TARDBP, TBC1D4, TBX21, TC2N, TCEA3, TCEAL1, TERF2, TEX30, TFAM, THOC2, THRAP3, THUMPD1, TIAL1, TIGD7, TM2D2, TMA7, TMEM107, TMEM129, TMEM18, TMEM203, TMEM243, TMEM245, TMEM42, TMEM50B, TNFAIP8, TOMM20, TOMM7, TOP2B, TP53RK, TPMT, TPT1, TRAPPC8, TRIM52, TRIR, TSEN54, TSHZ1, TSR3, TTC14, TTC3, TUT1, UBAC1, UBE2Q2, UBE3A, UBL4A, UBXN4, UNC50, UQCC3, UQCC6, UQCR11, UQCRQ, USF2, USP16, USP37, UTP15, UXT, VAMP8, VHL, VPS36, VRK1, WASL, WDR36, WDR5B, WDR6, WWP1, XCL1, XCL2, XPA, XYLT2, YAE1, YES1, YPEL1, YTHDC1, ZBED5, ZBED6, ZBTB16, ZBTB4, ZBTB5, ZC2HC1A, ZC3H11B, ZC3H12B, ZCCHC17, ZFP1, ZFP14, ZFP2, ZFP30, ZFP62, ZNF12, ZNF141, ZNF148, ZNF181, ZNF211, ZNF22, ZNF224, ZNF226, ZNF235, ZNF248, ZNF260, ZNF266, ZNF281, ZNF3, ZNF30, ZNF302, ZNF32, ZNF329, ZNF337, ZNF347, ZNF383, ZNF407, ZNF420, ZNF426, ZNF431, ZNF432, ZNF439, ZNF44, ZNF441, ZNF443, ZNF451, ZNF483, ZNF484, ZNF502, ZNF518B, ZNF540, ZNF546, ZNF555, ZNF569, ZNF570, ZNF571, ZNF583, ZNF606, ZNF609, ZNF625, ZNF627, ZNF662, ZNF7, ZNF708, ZNF711, ZNF766, ZNF768, ZNF770, ZNF790, ZNF791, ZNF799, ZNF81, ZNF816, ZNF823, ZNF83, ZNF84, ZNF841, ZNF879, ZNF91, ZRANB2, ZSCAN16, ZSWIM8

Column: mmc2.xlsx-ST3-SFARI_Gene-Gene_simbol
Caption: Multimedia component 2
Genes (1016): ABAT, ABCA10, ABCA13, ABCA7, ACE, ACHE, ACTB, ACTL6B, ACTN4, ACY1, ADA, ADCY3, ADCY5, ADK, ADNP, ADORA2A, ADORA3, ADRB2, ADSL, ADSS2, AFF2, AGAP1, AGAP2, AGAP5, AGBL4, AKAP9, ALDH1A3, ALDH5A1, ALG6, AMPD1, AMT, ANK2, ANK3, ANKRD11, ANKRD17, ANKS1B, ANXA1, AP1S2, AP2S1, APBA2, APBB1, APH1A, AR, ARHGAP11B, ARHGAP32, ARHGAP5, ARHGEF10, ARHGEF9, ARID1B, ARID2, ARNT2, ARX, ASAP2, ASB14, ASH1L, ASMT, ASPM, ASTN2, ASXL3, ATP10A, ATP1A1, ATP1A3, ATP2B2, ATP6V0A2, ATRX, AUTS2, AVPR1A, AVPR1B, AZGP1, BAZ2B, BBS4, BCAS1, BCKDK, BCL11A, BCORL1, BICDL1, BICRA, BIRC6, BRAF, BRCA2, BRD4, BRINP3, BRSK2, BRWD3, BST1, BTAF1, BTRC, C12orf57, C15orf62, C4B, CA6, CACNA1A, CACNA1B, CACNA1C, CACNA1D, CACNA1E, CACNA1F, CACNA1G, CACNA1H, CACNA1I, CACNA2D1, CACNA2D3, CACNB1, CACNB2, CADM1, CADM2, CADPS, CADPS2, CAMK2A, CAMK2B, CAMK4, CAPN12, CAPRIN1, CARD11, CASK, CASZ1, CC2D1A, CCDC88C, CCDC91, CCIN, CCNG1, CCNK, CCSER1, CCT4, CD276, CD38, CD99L2, CDC42BPB, CDH10, CDH11, CDH13, CDH22, CDH8, CDH9, CDK13, CDK19, CDK8, CDKL5, CDON, CECR2, CELF2, CELF4, CELF6, CEP135, CEP290, CEP41, CGNL1, CHAMP1, CHD1, CHD2, CHD3, CHD7, CHD8, CHKB, CHM, CHMP1A, CHRM3, CHRNA7, CHRNB3, CIB2, CIC, CIMAP1D, CLASP1, CLCN4, CLIP2, CLN8, CLTCL1, CMIP, CMPK2, CNGB3, CNKSR2, CNOT1, CNOT3, CNR1, CNTN3, CNTN4, CNTN5, CNTN6, CNTNAP2, CNTNAP3, CNTNAP4, CNTNAP5, COL28A1, CORO1A, CPEB4, CPT2, CPZ, CREBBP, CSDE1, CSMD1, CSNK1E, CSNK1G1, CSNK2A1, CSNK2B, CTCF, CTNNA2, CTNNA3, CTNNB1, CTNND2, CTTNBP2, CUL3, CUL7, CUX1, CUX2, CX3CR1, CYFIP1, CYLC2, CYP11B1, CYP27A1, DAGLA, DAPP1, DCC, DDC, DDHD2, DDX23, DDX3X, DDX53, DEAF1, DENR, DEPDC5, DHCR7, DHX30, DIP2A, DIP2C, DIPK2A, DISC1, DIXDC1, DLG1, DLG2, DLG4, DLGAP1, DLGAP2, DLGAP3, DLL1, DLX2, DLX3, DLX6, DMD, DMPK, DMWD, DMXL2, DNAH10, DNAH17, DNAH3, DNER, DNMT3A, DOCK1, DOCK4, DOCK8, DOLK, DPP10, DPP3, DPP4, DPP6, DPYD, DPYSL2, DPYSL3, DRD1, DRD2, DRD3, DSCAM, DST, DUSP15, DVL3, DYDC1, DYDC2, DYNC1H1, DYRK1A, EBF3, EEF1A2, EFR3A, EGR3, EHMT1, EIF3G, EIF4E, EIF4G1, ELAVL2, ELAVL3, ELOVL2, ELP2, ELP4, EMSY, EN2, ENPP1, EP300, EP400, EPC2, EPHB2, EPPK1, ERBIN, ERG, ERMN, ESR2, ESRRB, ETFB, EXOC3, EXOC5, EXOC6, EXOC6B, EXT1, FABP4, FABP5, FAM47A, FAN1, FAT1, FBN1, FBRSL1, FBXO11, FBXO33, FBXO40, FCRL6, FEZF2, FGA, FGF13, FGF14, FGFR1, FHIT, FMR1, FOXG1, FOXP1, FOXP2, FRG1, FRK, FRMPD4, FXN, GABBR2, GABRA3, GABRA4, GABRB2, GABRB3, GABRG3, GALNT10, GALNT13, GALNT14, GALNT2, GALNT8, GAS2, GATM, GBE1, GDA, GFAP, GGNBP2, GIGYF1, GIGYF2, GLIS1, GLO1, GLRA2, GNAI1, GNAS, GNB1L, GNB2, GPC4, GPC6, GPD2, GPHN, GPR37, GPR85, GPX1, GRIA1, GRIA2, GRIA3, GRID1, GRID2, GRID2IP, GRIK2, GRIK3, GRIK4, GRIK5, GRIN1, GRIN2A, GRIN2B, GRIP1, GRM5, GRM7, GSTM1, GTF2I, GUCY1A2, H1-4, H2BC11, HCFC1, HCN1, HDAC4, HDAC8, HDLBP, HECTD4, HECW2, HEPACAM, HERC1, HERC2, HIVEP2, HIVEP3, HLA-A, HLA-B, HLA-DPB1, HLA-DRB1, HLA-G, HMGN1, HNRNPD, HNRNPF, HNRNPH2, HNRNPK, HNRNPR, HNRNPU, HNRNPUL2, HOMER1, HOXA1, HRAS, HS3ST5, HSD11B1, HTR1B, HTR3A, HTR3C, HUWE1, HYDIN, ICA1, IGF1, IL1R2, IL1RAPL1, IL1RAPL2, ILF2, IMMP2L, INPP1, INTS1, INTS6, IQGAP3, IQSEC2, IRF2BPL, ITGB3, ITPR1, ITSN1, JARID2, JMJD1C, KANK1, KANSL1, KAT2B, KAT6A, KAT6B, KATNAL1, KATNAL2, KCNA2, KCNB1, KCNC1, KCND2, KCND3, KCNJ10, KCNJ15, KCNK7, KCNMA1, KCNQ2, KCNQ3, KCNS3, KCTD13, KDM1B, KDM3B, KDM4B, KDM4C, KDM5A, KDM5B, KDM5C, KDM6A, KDM6B, KHDRBS2, KIAA0232, KIAA1586, KIF13B, KIF14, KIF1A, KIF5C, KIRREL3, KIZ, KLF16, KMT2A, KMT2C, KMT2E, KMT5B, KNG1, KPTN, KRR1, KRT26, LAMA1, LAMB1, LAS1L, LDB1, LDLR, LEO1, LEP, LILRB2, LIN7B, LMX1B, LNPK, LRBA, LRFN2, LRFN5, LRP1, LRP2, LRRC1, LRRC4, LRRC4C, LZTR1, LZTS2, MACROD2, MAGEL2, MAOA, MAOB, MAP1A, MAPK3, MAPT, MARK1, MBD1, MBD3, MBD4, MBD5, MBD6, MBOAT7, MCM4, MCM6, MCPH1, MDGA2, MECP2, MED12L, MED13, MED13L, MEF2C, MEGF10, MEGF11, MEIS2, MEMO1, MET, METTL26, MFRP, MIB1, MKX, MLANA, MNT, MRTFB, MSANTD2, MSL3, MSR1, MSRA, MSX2, MTF1, MTHFR, MTOR, MUC12, MUC4, MYH10, MYH4, MYH9, MYLK, MYO16, MYO1E, MYO5A, MYO5C, MYO9B, MYOCD, MYT1L, NAA15, NAALADL2, NACC1, NAV2, NBEA, NCAPH2, NCKAP1, NCKAP5, NCOA1, NCOR1, NDUFA5, NEGR1, NEO1, NEXMIF, NF1, NFE2L3, NFIA, NFIB, NFIX, NINL, NIPA1, NIPA2, NIPBL, NKX2-2, NLGN1, NLGN2, NLGN3, NLGN4X, NLGN4Y, NOVA2, NPAS2, NR1D1, NR2F1, NR3C2, NR4A2, NRCAM, NRP2, NRXN1, NRXN2, NRXN3, NSD1, NSD2, NSMCE3, NTNG1, NTNG2, NTRK1, NTRK2, NTRK3, NUAK1, NUDCD2, NUP133, NUP155, NXF1, NXPH1, OCRL, OFD1, OPHN1, OR1C1, OR2M4, OR2T10, OR52M1, OTUD7A, OTX1, OXT, OXTR, P2RX5, P4HA2, PACS1, PACS2, PAFAH1B2, PAH, PAK1, PAK2, PAPOLG, PARD3B, PATJ, PAX5, PAX6, PBX1, PCCA, PCCB, PCDH10, PCDH11X, PCDH15, PCDH19, PCDH9, PCDHA1, PCDHA10, PCDHA11, PCDHA12, PCDHA13, PCDHA2, PCDHA3, PCDHA4, PCDHA5, PCDHA6, PCDHA7, PCDHA8, PCDHA9, PCDHAC1, PCDHAC2, PCM1, PDCD1, PDE1C, PDK2, PEBP4, PER1, PER2, PEX7, PHF12, PHF2, PHF21A, PHF3, PHF7, PHF8, PHIP, PHRF1, PIK3CA, PIK3CG, PIK3R2, PITX1, PJA1, PLAUR, PLCB1, PLCD4, PLN, PLXNA3, PLXNA4, PLXNB1, PNPLA7, POGZ, POLA2, POLR3A, POMGNT1, POMT1, PON1, POT1, POU3F3, PPFIA1, PPM1D, PPP1R1B, PPP1R9B, PPP2CA, PPP2R1B, PPP2R5D, PPP3CA, PPP5C, PREX1, PRICKLE1, PRICKLE2, PRKAR1B, PRKCA, PRKCB, PRKD1, PRKD2, PRKDC, PRKN, PRODH, PRPF39, PRR12, PRUNE2, PSD3, PSMD12, PTBP2, PTCHD1, PTEN, PTGS2, PTK7, PTPN11, PTPN4, PTPRB, PTPRC, PTPRT, PXDN, PYHIN1, QRICH1, RAB11FIP5, RAB2A, RAB39B, RAB43, RAC1, RAD21, RAD21L1, RAI1, RALA, RALGAPB, RANBP17, RAPGEF4, RASSF5, RBFOX1, RBM27, REEP3, RELN, RERE, RFX3, RFX4, RFX7, RGS7, RHEB, RHOXF1, RIMS1, RIMS2, RIMS3, RIT2, RLIM, RNF135, RNF25, RNF38, ROBO2, RORA, RORB, RPL10, RPS6KA2, RPS6KA3, RSRC1, SAE1, SAMD11, SASH1, SATB1, SATB2, SBF1, SCAF4, SCFD2, SCN1A, SCN2A, SCN4A, SCN8A, SCN9A, SCP2, SDC2, SEMA5A, SERPINE1, SET, SETBP1, SETD1A, SETD1B, SETD2, SETD5, SETDB1, SETDB2, SEZ6L2, SF3B1, SGSH, SGSM3, SH3RF3, SHANK1, SHANK2, SHANK3, SHOX, SIK1, SIN3A, SIN3B, SKI, SLC12A5, SLC1A1, SLC1A2, SLC22A15, SLC22A9, SLC24A2, SLC25A12, SLC25A27, SLC25A39, SLC27A4, SLC29A4, SLC35B1, SLC38A10, SLC45A1, SLC4A10, SLC6A1, SLC6A3, SLC6A4, SLC6A8, SLC7A3, SLC7A5, SLC7A7, SLC9A6, SLC9A9, SLCO1B3, SLITRK5, SMAD4, SMARCA2, SMARCA4, SMARCC2, SMC1A, SMC3, SMG6, SMURF1, SNAP25, SND1, SNTG2, SNX14, SNX5, SOD1, SON, SORCS3, SOS2, SOX5, SOX6, SPARCL1, SPAST, SPEN, SPP2, SPTBN1, SRCAP, SRGAP3, SRPRA, SRSF11, SSRP1, ST7, ST8SIA2, STAG1, STK39, STX1A, STXBP1, STXBP5, STYK1, SUPT16H, SYAP1, SYBU, SYCE1, SYN1, SYN2, SYNCRIP, SYNE1, SYNGAP1, SYNJ1, SYP, SYT1, SYT17, TAF1, TAF1C, TAF6, TANC2, TAOK1, TAOK2, TBC1D23, TBC1D31, TBC1D5, TBCK, TBL1X, TBL1XR1, TBR1, TBX1, TBX22, TCF20, TCF4, TCF7L2, TDO2, TECTA, TEK, TERB2, TERF2, TET2, TET3, TFB2M, TFE3, THBS1, THRA, TLK2, TM4SF19, TM4SF20, TM9SF4, TMEM134, TMEM39B, TMLHE, TNRC6B, TNS2, TOP3B, TPO, TRAF7, TRAPPC2L, TRAPPC6B, TRAPPC9, TRIM23, TRIM32, TRIM33, TRIO, TRIP12, TRPC6, TRPM1, TRRAP, TSC1, TSC2, TSHZ3, TSLIG3C, TSPAN17, TSPAN4, TSPAN7, TSPOAP1, TTI2, TTN, TUBGCP5, UBE2H, UBE3A, UBE3C, UBN2, UBR1, UBR5, UIMC1, UNC13A, UNC5D, UNC79, UNC80, UPF2, UPF3B, USH2A, USP15, USP45, USP7, USP9X, USP9Y, VAMP2, VASH1, VDR, VEZF1, VIL1, VPS13B, VSIG4, VWA7, WAC, WASF1, WDFY3, WDFY4, WDR26, WNK3, WNT1, WWOX, WWP1, XPC, XPO1, XRCC6, YEATS2, YTHDC2, YWHAE, YWHAG, YY1, ZBTB16, ZBTB20, ZBTB7A, ZC3H11A, ZC3H4, ZFYVE26, ZMIZ1, ZMYM2, ZMYND11, ZMYND8, ZNF18, ZNF292, ZNF385B, ZNF462, ZNF517, ZNF548, ZNF559, ZNF626, ZNF713, ZNF774, ZNF804A, ZNF827, ZSWIM6, ZWILCH
